Paper: PMC13674402
Gene lists read by software from the paper's tables and supplementary files (Rummagene). Names were converted to human gene symbols, whatever the organism studied; row order is not kept.

Column: IMO2-3-e70084-s002.xlsx-S2-Table_S2_List_of_genes_comprising_the_UPR_gene_signature
Genes (159): AARS1, ADAM17, AKAP17A, ALG2, ANXA5, ARF4, ARFGAP3, ARHGEF2, ARMCX3, ASNS, ATG13, ATP2B1, AZI2, CALCOCO2, CALR, CALU, CANX, CARS1, CCDC174, CCPG1, CDK2AP2, CEBPB, CEBPG, CLIC4, CNPY3, COPA, COPB1, COPG1, CREB3, CRELD1, CRELD2, CTH, DDIT3, DERL2, DNAJB11, DNAJB9, DNAJC1, DNAJC10, DNAJC3, EDEM1, EIF2AK3, ERLEC1, ERP44, FKBP14, FKBP2, FNDC3B, FYN, GABARAPL1, GARS1, GFPT1, GMPPA, GMPPB, GOLGA4, GOLGA5, GOLGB1, GOLPH3L, GPT2, GTPBP2, HDLBP, HERPUD1, HSP90B1, HSPA13, HSPA5, HYOU1, IBTK, KDELR2, KDM4A, LMAN1, LMAN2, LONP1, LYSMD3, MANF, MBNL2, MON1B, MTHFD2, MYDGF, NANS, NFE2L1, NFE2L2, NIBAN1, NUCB2, OS9, OSBP, P4HB, PCK2, PDE4DIP, PDIA3, PDIA4, PDIA5, PDIA6, PGM3, PJA2, PLPP5, PNPLA8, PRRC1, RAB1A, RAB5A, RAB6A, RHOQ, RIOK3, RNF41, RPN1, RRBP1, SARAF, SARS1, SDF2L1, SEC24D, SEC31A, SEC61A1, SEC63, SEL1L, SELENOK, SELENOS, SERINC1, SERINC3, SERP1, SESN2, SHMT2, SLC1A4, SLC33A1, SLC35E1, SLC39A14, SLC39A7, SLC3A2, SLC6A9, SLC7A1, SSR1, SSR2, STT3A, STX5, SUCO, SYVN1, TARS1, TAX1BP1, TBL2, TERF2IP, TFG, TMED10, TMED7, TMED9, TMEM214, TMEM263, TMEM39A, TMEM41B, TMF1, TNFRSF10B, TRAM1, TRIB3, TSPYL2, TTC17, UFM1, USO1, WARS1, WIPI1, XPOT, YIPF2, YIPF5, ZFAND2A, ZFAND3

Column: IMO2-3-e70084-s002.xlsx-S5-Table_S5_Key_UPR-related_features_identified_by_different_machine_learning_algorithms
Genes (24): ALG2, ANXA5, CALR, CEBPB, COPB1, GMPPA, HSP90B1, KDELR2, PDIA4, PDIA6, PRRC1, RAB1A, RIOK3, RPN1, SEC63, SEL1L, SERP1, SHMT2, SLC1A4, SLC6A9, STT3A, TERF2IP, TMED9, ZFAND2A

Column: IMO2-3-e70084-s002.xlsx-S5-Unnamed_1
Genes (37): ARF4, ARMCX3, CRELD1, CRELD2, CTH, DERL2, DNAJC10, EIF2AK3, GPT2, HDLBP, HSP90B1, KDELR2, LMAN2, LONP1, MANF, MTHFD2, MYDGF, NANS, PDIA5, PNPLA8, PRRC1, RAB1A, RRBP1, SEC63, SERINC3, SHMT2, SLC1A4, SLC35E1, SLC39A7, SLC6A9, TERF2IP, TMED9, TNFRSF10B, TRIB3, TSPYL2, YIPF5, ZFAND2A

Column: IMO2-3-e70084-s002.xlsx-S5-Unnamed_2
Genes (10): ARF4, CRELD1, CTH, GPT2, KDELR2, PGM3, RRBP1, SHMT2, SLC1A4, SLC7A1
